Paper: PMC8881445
Source: Rummagene, which extracts columns of genes from supplementary tables. Genes are given as human symbols even where the study used another organism, and not in the table's order.

Column: 41398_2022_1853_MOESM2_ESM.docx-1-; 41398_2022_1853_MOESM2_ESM.docx-2-
Caption: relationships between chronic mTBI of varying mechanisms, blast exposure, psychiatric and health variables, and **1**  Supplemental Tables
Genes (7): BDNF, ENO2, GFAP, IL10, IL6, NEFL, TNF
